Paper: PMC7611923
Gene lists read by software from the paper's tables and supplementary files (Rummagene). Names were converted to human gene symbols, whatever the organism studied; row order is not kept.

Column: EMS124319-supplement-SourceData_ExtFig2.xlsx-ExtFig2c_Pt10_unsorted-Experiment_Information_4; EMS124319-supplement-SourceData_ExtFig2.xlsx-ExtFig2c_Pt10_unsorted-Experiment_Information_6
Genes (19): ITGBL1, BEND7, IKZF1, STK38L, MELK, VPREB1, GPR32, ETV6, SKIL, CEP295, MAST4, FHAD1, CYP4A11, BTN3A1, SLC60A1, CDKN2A, SPINK4, SMIM3, BDNF

Column: EMS124319-supplement-SourceData_ExtFig2.xlsx-ExtFig2c_Pt10_19_34_38low-Experiment_Information_4; EMS124319-supplement-SourceData_ExtFig2.xlsx-ExtFig2c_Pt10_19_34_38low-Experiment_Information_6
Genes (20): SKIL, GPR32, BDNF, CEP295, SLC60A1, SMIM3, FHAD1, CDKN2A, PLEKHA8, MELK, MAST4, ITGBL1, CYP4A11, SPINK4, IKZF1, BTN3A1, VPREB1, STK38L, BEND7, ETV6

Column: EMS124319-supplement-SourceData_Fig2.xlsx-Fig2a_Pt7_unsorted_raw_data-Experiment_Information_4; EMS124319-supplement-SourceData_Fig2.xlsx-Fig2a_Pt7_unsorted_raw_data-Experiment_Information_6
Genes (14): VPREB1, ANKFN1, SERP2, LEMD3, DST, ZNF566, MUC17, BMP5, TOP3A, GNB1, IKZF1, TSNAXIP1, BTLA, CMYA5

Column: EMS124319-supplement-SourceData_Fig2.xlsx-Fig2a_Pt7_19_34_38low_raw_data-Experiment_Information_4; EMS124319-supplement-SourceData_Fig2.xlsx-Fig2a_Pt7_19_34_38low_raw_data-Experiment_Information_6
Genes (14): BTLA, VPREB1, TSNAXIP1, ZNF260, ANKFN1, TOP3A, DST, LEMD3, GNB1, IKZF1, SERP2, BMP5, CMYA5, MUC17

Column: EMS124319-supplement-Supplementary_Tables.xlsx-Supplementary_Table_3-Unnamed_7
Caption: minor sub-clone, representing ~5% of the total bulk population (Fig.2, Extended Data Fig.2c-d and **Supplementary Table 1**)
Genes (495): GABRB3, MAP1A, ZNF578, PSMD6, YPEL3, CA14, TCF21, NADK, SMG6, NLGN1, HLA-DRA, DND1, LHX8, ADCY8, CLDN10, SH2D3C, WDR46, PLRG1, RHBDF2, DUSP23, RIMOC1, RPL3L, TRPC1, PVALB, RNH1, CAMKK2, NDUFC2, PDYN, PYROXD1, CLRN2, SGCB, TEX12, RHCG, FGF23, LMTK3, STK32A, THSD7A, SUSD5, SVEP1, CD300E, PCOLCE, CHODL, MYADM, AIMP1, ENGASE, NEUROD6, CTSD, CRYAA, E2F2, MICAL3, OPRK1, CDH3, CIAO3, METTL24, SNX31, CDHR5, ANKRD30BL, MACROH2A1, GON4L, LTF, BRPF3, THEM4, MAD2L1BP, GJA8, CPNE8, CDH5, ADD2, GFRA2, PCDHA2, RNF212, NAGLU, ANXA11, PDIA2, AKT1, SLC45A1, TTC6, FSCN2, TDRD5, ZNRF1, NPBWR1, PSEN2, C10orf95, REM1, NLRX1, KCNK13, NPY5R, NCR3LG1, ATP5F1A, GP6, MKX, KIF6, DNMT3A, C1QL1, TMEM198, PRNP, SEMA3B, NECAB1, ATP2C1, RGMA, C2CD2L, ISL1, ZFP42, MX2, CRYBB3, TAP1, ZSCAN10, RAB13, ZNF667, DYNC1H1, C12orf75, H2AC1, SEMA6D, CADM2, HAPLN3, TTBK1, DENND2D, SLC9A3, PRKCZ, TNFSF11, GPI, PCDH1, ASIC4, CHST1, MOGAT1, CELF2, MINAR1, SLMAP, DMRTA2, D2HGDH, UBASH3A, PSTK, PHETA1, SLC16A3, CABP1, FOXB1, PDLIM7, CCDC85C, FSD1L, YIPF5, DLG2, TGFB1I1, CLDN16, SLC6A2, LDHAL6B, GCSH, SH3TC2, HTR3A, GGACT, TMEM270, NR5A2, ADRA1A, MET, CNIH4, WT1, NXPH1, SYN2, OLIG2, TMTC1, PPP2R2C, DYNC2I1, KLF4, MSRB3, SHANK2, GPR26, ZSCAN18, BORCS7, C10orf67, FBXL17, NKX2-3, SDF2L1, MBOAT7, PDZK1, CDCA7L, HEBP2, TRPC6, C3orf52, CBS, ADCY1, KCNK1, SMO, SYBU, NIPAL4, SEMA5B, RABGAP1L, APCDD1L, CXCL2, FOXH1, RIOK3, NPBWR2, ELAVL4, GSX1, STK33, ZP3, LRRN1, TMEM229A, SERPINA12, MTNR1A, PINLYP, CCDC149, SHISA3, GNG12, C1QTNF12, KCTD1, CHCHD5, NALCN, DUS1L, ZNF805, ARK2C, SPDEF, CEP55, AIFM3, VAX1, NEDD1, TUBG2, GPR39, PGR, RANBP17, SPATA18, ALOX15B, ELOA, HCN1, CSNK1G3, JAZF1, TAGLN3, ZNF835, TRPC4, HLCS, FXYD1, AGRN, SIGMAR1, POPDC2, ENO1, FBXO16, FBLIM1, CLPTM1L, CACNA1E, KITLG, RAB19, IMPACT, UCP2, BMP8A, TBC1D23, DHX15, BLCAP, ISM1, LRAT, SASH1, EHD4, PCDH17, CCDC9, FSTL5, TBX15, AIG1, ADAMTS5, TTK, RFLNB, VPS37D, TBC1D12, CEP135, CDKN1C, OXR1, RAMAC, FRZB, PRICKLE1, TANGO6, PSD, SP8, MARK2, GPANK1, SLITRK3, IQCN, GRB7, PCDHB2, BBS10, MAPK4, CCKBR, HHIPL1, CAMK2B, FBXL16, PDE3B, LEP, MTX2, ETV4, JAG1, DLX1, TCIRG1, MAP1LC3B2, USP49, ZNF584, KCNK4, DEXI, MPV17L, SLC44A4, QDPR, PCDHA6, PRSS8, TMEM138, LTBP4, KCNK2, GLUL, ADGRG6, KBTBD7, PARVA, PLA2G2E, C4orf36, MECOM, EIF5A2, STOX2, MPIG6B, C12orf42, HOXA9, CIMAP2, CNNM4, LBP, TFCP2L1, RPTOR, ALDH1A2, CLEC4G, AVP, H3C3, CFAP119, TBC1D14, SEC31B, NR2F1, GLIPR1L2, ZNF280D, PDE11A, CSNK1A1, MAEA, MRPS14, ERICH2, DPP10, MSX1, FAM184A, DZIP1, ABCC3, THUMPD3, PPP1R3B, UNC5C, SCTR, RALGAPB, MCF2L, CEND1, FARP1, OSBP2, SND1, PARD6G, PARVB, LMTK1, SCARA5, FASTKD4, MAS1L, LDLRAD4, TMEM63C, DENND1C, TM4SF19, PRR5, LRP1, ZAP70, LY6D, PCDH8, ZNF550, CABCOCO1, ZNF202, OVOL2, MB, SETD6, CASQ2, NAA11, BCAR1, DNAH14, CD302, HPSE2, ARMC3, PTPRE, PEAK3, GGT1, TEKT3, GLRA3, GALNT17, ANKRD62, SAP25, SYNGR1, RGS6, PAX9, FOXI3, DTNA, RBM15B, SMIM17, NR2F2, CACNA1C, DIP2C, MAD1L1, ABCA5, PAX6, LGALS12, RAB44, SNX7, RAB5B, DNAI2, SRRM4, TOM1L1, C1orf87, ATP7B, PENK, CNKSR1, RWDD3, OPA1, EXOC3L2, SNX10, ATOH1, CTBP1, ZFPM2, WIPF2, SAC3D1, GCK, WIF1, RNF144A, MYBL2, GSTM5, CACNB2, ZNF354A, CSMD2, MTMR7, ANKEF1, ARID5B, AMPD3, CADPS, PDE4D, CD80, GABRB2, INTS1, LOXL3, AGBL4, CETN1, GRM2, PNPLA1, HRH1, FKBP11, USP10, ATCAY, ARSJ, EVX2, CTDSP2, KCNJ2, RSBN1L, PRRT1, KLF11, ZNF518B, AGPAT1, ABHD10, MATN4, CX3CR1, CBLN1, ZNF2, COL6A5, ACOXL, SCN3B, LMX1A, ACTA1, DYDC1, ARL9, LONRF2, OTOG, TRAM1L1, ARHGAP24, JARID2, HDAC4, PRUNE2, DKK4, KCNQ1, PEG3, ZNF814, CD247, ITIH3, GRIA1, VWDE, SH3GL3, LIN28A, IMPA1, PELI1, AFAP1, TFAP2C, PIGO, IFT46, PLEKHG6, AP1M1, PSMD13, BRICD5, MRAP2, DDIAS, C10orf90, CHCT1, TRIM71, PCSK1

Column: EMS124319-supplement-Supplementary_Tables.xlsx-Supplementary_Table_4-Gene_sets_from_publications_extracted_from_Laurenti_et_al_48_and_Tirosh_et_al_34
Caption: minor sub-clone, representing ~5% of the total bulk population (Fig.2, Extended Data Fig.2c-d and **Supplementary Table 1**)
Genes (237): IQSEC1, CD27, CMTM8, RAPGEF1, NPY, IL21R, HLA-DOB, BIRC3, LTA, NEK8, GYG2, SH2D3C, CTSH, CDKN2D, TAGAP, SORBS3, DNAI4, RIPOR1, P2RY14, CD83, ZCCHC7, CHRM2, NCF1, HMHB1, LY9, NCF2, IFNGR2, ID3, DAPP1, AMPD3, SYNE3, GUCA1A, IGLL1, SMIM14, RUBCNL, CMTM7, P4HA2, CD19, LCN6, SP100, CXCR5, LILRB3, CD72, SPIB, SPANXB1, IFNW1, CLEC7A, ARPP21, CCR7, CD37, ASPHD2, PCP4, FAM171A1, FCRL1, CYB561A3, IFNA7, FCRL2, DNTT, FOLR3, CD22, ARHGAP24, CHMP7, CD1D, EZR, HLA-DRA, SLAMF6, SLC2A6, SP110, BTLA, MTFMT, BCL2L11, LRFN2, ALOX5, FAM53B, TCL1A, BLNK, HBM, CXCR4, IKZF3, SLC6A16, ADAM19, PARP12, TCL1B, CAMK2D, FOXO1, AKAP12, IRF4, DLL1, PRSS16, LY86, PSD3, HIP1R, SEL1L3, CD74, PROKR2, SP140, PCDHB9, SIDT2, CFAP418, NCR3, ABCB4, TERF1, CD1C, SULT2A1, DDX51, SH3TC1, S100A8, TMEM156, JCHAIN, DGKD, ABLIM1, ZNF296, NEIL1, TNF, AIRE, PLEC, NUAK2, OTOF, PRKCD, HVCN1, LILRB1, TEDDM1, DOP1B, PNPLA7, FMC1, SEMA4B, CD79A, HLX, CHST15, AFF3, FCRL5, TLL2, ZNF430, ZNF557, GNG7, LIG4, CD24, IRF8, HLA-DQA1, CREB1, SLC7A7, CDKN1A, GH1, PTPRA, VASN, HLA-DOA, ANGPTL1, MPPED2, BACH2, TUBA4A, NLRP8, EID2B, WNT10A, TRIM13, UNC119, CD79B, CHD7, TMEM131L, FCMR, SNX22, ADD3, CYGB, NIBAN3, ARHGAP8, RPS27L, FGD2, CLSTN1, FCGBP, GPR183, ALG8, PLCG2, RALGPS2, ZNF595, VPREB3, CLEC2D, DTX1, MS4A1, ISG20, GGA2, XPNPEP2, ITIH5, RAB30, DNASE1L3, SLC15A3, RAG1, RHBDF2, VPREB1, BEST3, DMC1, ANKRD44, LILRA2, LBH, ZNF266, SNAP91, FCN1, TCOF1, TBC1D9, PNOC, KLHL14, P2RY10, TLE1, FLT3LG, PLA2G2D, NOBOX, HLA-DMB, LEP, EBF1, FCRLA, WWC1, CD9, HLA-DRB1, NOXA1, TEAD2, TFEB, YPEL1, SLC2A3, POU2F2, SH2D4B, SYVN1, FOXP1, ZNF273, DDR1, ZHX2, IL4R, TBC1D10C, RBM38, HLA-DPA1, HLA-F, NRXN3, LTB, CETP, BLK, GABPB2, EHD1, ZNF652, ALOX5AP, CD180

Column: EMS124319-supplement-Supplementary_Tables.xlsx-Supplementary_Table_4-Unnamed_1
Caption: minor sub-clone, representing ~5% of the total bulk population (Fig.2, Extended Data Fig.2c-d and **Supplementary Table 1**)
Genes (232): RPAP2, PANX2, ARL6IP5, ZNF766, FLT3, PCDHB9, CAPN7, RPS27L, PAQR8, SCRN1, SYK, USPL1, FCMR, ARHGEF10, CEP95, KCNA2, PALD1, CCDC18, ADGRE1, DDX17, AKAP17A, ACY3, NLRP8, PRR5, PI4KA, ADGRG6, TNFAIP2, AMY1A, GATAD2B, CYTH4, DUSP3, PPP1R16B, SLC25A20, JCHAIN, ADAM8, RAP1A, ADHFE1, ANXA3, CRHBP, SLC7A6, CCND2, ERMN, OSBPL3, MTURN, SETBP1, GALNT6, ADGRE2, TP53INP1, TNFRSF4, TERF1, BAALC, NLRP1, ORC6, REL, PROM1, LILRB3, CD22, LGALSL, LTB, NR2C1, MN1, TARBP1, PLA2G2D, MMP21, FBLN1, HMGA2, SNAPC1, CNGB1, ZNF827, RERE, CEP135, PDE9A, FAM177A1, BIN2, DIPK1A, ZNF683, HCST, TSPAN32, LPIN1, LST1, RBPMS, PIK3IP1, GOLGA6A, DUSP10, DNAH6, ZNF430, SLC38A1, SDK2, STK10, CCDC88B, RYBP, ZNF514, RBM38, CARD19, LRRC37B, ARHGAP25, BRWD1, JAML, COBLL1, C1QTNF6, SPIN1, LUC7L3, SH2D1A, KCNK17, ARGLU1, GBP2, IL6ST, SLC2A5, PIM2, EFNA1, TRIR, SCN3A, NKG7, DUSP18, ITGA9, STX16, AFF3, ID4, ZMYM5, TFPI, PLEKHA5, SFXN3, PPM1M, ITIH5, SPNS3, MCM8, RNF115, ATF7IP2, TMEM200A, RPS6KA3, S100Z, TCF7L2, B2M, SPG11, DVL2, CEP85L, ZNF445, IFI44, VAPA, C8orf33, ALPP, SCMH1, HACD4, WDR26, NECTIN2, PHF20L1, NBPF14, CACNB2, TSC22D3, AFF1, HYPK, CD44, MAP1LC3B, SATB1, H3-4, CFAP418, SASH3, IQGAP2, ADH4, AIRE, TRAF5, PYGL, ZNF652, SLC44A4, SH3TC1, RAD51, WHAMM, SLU7, ZNF813, RAB8B, SPTLC1, SNTN, RPLP2, BMF, MTERF3, PFDN5, STK32B, CPNE8, NUBPL, SLC23A1, ZNF266, CASP8, RUNX2, CUX1, BCAS2, TIAL1, RNASET2, HLX, ABCA13, ASB7, PRAM1, ITGAL, HEMGN, MEIS1, MLKL, TMSB4X, LEP, PACSIN1, PTPRE, VSIR, CTPS2, VCL, INSIG1, ULK1, GPR87, ST3GAL1, BCL3, RPS28, STRIP2, CD74, CYTH1, ZNF273, CSAD, MAP2K3, AKAP13, FOXN3, WFS1, HOPX, ZNF83, TCAF1, GFOD1, MBOAT7, TP53I11, N4BP2, EFHC2, TSC22D1, P2RX7, SERF1B, DOCK10, IRF8, KPNA6, SLC7A8

Column: EMS124319-supplement-Supplementary_Tables.xlsx-Supplementary_Table_4-Unnamed_2
Caption: minor sub-clone, representing ~5% of the total bulk population (Fig.2, Extended Data Fig.2c-d and **Supplementary Table 1**)
Genes (245): ADAM15, ITGA2B, NIBAN2, STXBP6, HMBS, VSTM1, TTC38, PLOD2, DALRD3, CRYM, APOC1, DTD1, CLCNKB, FREM1, GATA2, TARS2, ASH2L, SLC39A3, SPTB, CER1, CPB1, CCDC28B, ACAA2, DCPS, ERCC2, SNX5, HNRNPAB, EREG, GOLT1A, MINPP1, LAMTOR1, GBGT1, HES6, CAVIN1, PTRH1, MMEL1, MED16, EMP3, ABCC4, NT5M, S100A4, IFRD2, ZMYND8, MACROD1, GMPR, STEAP3, ARHGAP6, ARHGDIG, ACOT7, RYR3, MCTP1, PLIN2, SLC27A2, HSPB6, STXBP5, EDARADD, SPTBN2, EMID1, NMNAT3, SLC5A6, PCTP, KIAA0825, PABPC4, GCSH, GAS2L1, CST7, AQP10, TSNARE1, TFRC, GFI1B, MCM4, VWCE, CPA3, FCER1A, SYNGR1, PTGS1, ZFPM1, CFH, DHRS9, ZNF385A, PGRMC1, ECE2, CENPV, SERPINB1, NET1, SLC40A1, SERPINB6, SMS, PSMG1, NBAS, TNFRSF25, ST7, REC8, DNPH1, NENF, ENTREP3, OIP5, TIMP1, LYAR, PCCB, MPST, TAL1, UNG, YIF1B, RIPK2, HACD1, NFE2, BMP2K, ICAM4, LXN, PDZK1IP1, GAR1, RFXANK, ACY1, TPM1, DMWD, GUSB, STON2, SORD, RARRES1, SLC25A4, BLVRB, MAP7, SIGMAR1, ASIC4, KIT, TFR2, ADD2, PARVB, FBXO7, TGM2, SLC25A21, RTN3, SRI, TMEM45A, S100Z, PLTP, FAM216A, AGTR1, SLC39A4, GATA1, PIP5K1B, TXNDC5, PKIG, SCRIB, HK1, DHRS3, ASAP1, FHL2, MFSD2B, GOT2, ESYT1, LAPTM4B, PLXDC2, PCBD1, ITPKA, RPUSD3, KCNH2, KLF1, CTNNA1, FNTB, DCTPP1, MGLL, ALDH1A1, PSTPIP2, ANK1, NAA38, CNKSR3, CKB, CAD, ICA1, MATK, TMEM216, B3GALNT1, EIF4EBP1, RPS7, PDZD8, HBD, CAT, HPS1, CYTL1, AIMP2, RPP40, SLC2A1, DEPTOR, PDCD2L, MYO19, MYL4, PDE6A, SPTA1, NQO2, FBLN2, CD40LG, TRIM65, MAN2A2, GAL, RHAG, NDUFA8, FAM178B, EEF1B2, MPC2, PHACTR4, ERAS, HSPG2, APOBEC3C, MRPL12, ACSM3, GDPD1, CNRIP1, GYPB, CD36, NTRK1, DHRS11, RPL29, NPL, TSPAN32, CMAS, CTNNBL1, EPOR, CSF2RB, FES, NAALAD2, MICAL2, CXADR, FADS2, TPSAB1, FARSA, AKAP19, UROD, APOE, RPL34, APOC2, MYH10, PRKAR2B, ZNF205, RPS21, ZBTB16, STRADB, S100A6, STAT5A, TMEM9, MTFP1, PIEZO2, MUC1, KCNK5

Column: EMS124319-supplement-Supplementary_Tables.xlsx-Supplementary_Table_4-Unnamed_3
Caption: minor sub-clone, representing ~5% of the total bulk population (Fig.2, Extended Data Fig.2c-d and **Supplementary Table 1**)
Genes (236): ATXN1, PPM1D, PHOSPHO2, FBLN5, GIMAP1, FBXO30, RAP1A, TFPI, PLOD2, GLTP, NR4A2, TNFSF10, CAVIN1, BMERB1, EGR1, MROH7, CFH, GNAI1, BEX1, TNFAIP2, CYTL1, GLMP, SOCS2, MAP1LC3A, PROM1, NCKAP1, CD302, KBTBD8, SOX8, SERF1B, EFHC2, PREX2, LAG3, SKAP1, GIMAP2, ARAP2, ZNF483, IFI27L2, CAVIN2, EMCN, IRAK3, SLC35E1, FKBP9, RHBDF1, RBM7, LRRTM2, SEL1L3, MSRB3, SLC30A3, ESAM, SLC7A8, ALDH1A1, MYCT1, PEAR1, SUCLG2, CYB561, PHYH, TXNDC5, MPDZ, DUSP3, FOXO1, NPR3, PLCB4, BCAS2, ANKRD6, NPM2, SMOX, HOXB2, PIK3IP1, PPP1R16B, CD44, CPNE8, SNRK, G3BP2, TMEM106B, ANXA7, LGALS8, CAPN2, SERPING1, MECOM, ADGRG6, PYGL, PIAS2, TCEAL9, CDC14B, NFIA, IDS, NECAB1, UBE2F, IQSEC3, ATP1B1, RGS10, ZNF654, ACSS2, CCND2, P2RX7, MEIS1, RBMS1, ZNF185, PRDM16, HABP4, CNN3, SLC5A10, XPR1, TRO, PLAGL1, EGR3, GBP2, RAPGEF3, H2BC21, PLEKHA5, CDC42EP5, GAS2, IL18, MMP28, RPS23, HMGA2, MAFF, CSRP1, BEX5, ANXA3, DRC11, SCML1, HOPX, ZNF83, ZNF460, TARBP1, LRP1, GUCY1A1, CALN1, A2M, TIE1, NAP1L3, KIT, CALML4, TNFRSF10B, ANXA4, AGAP3, LEPROT, VSIR, ASGR1, STK17B, SLC30A5, ST7, NLRP1, RBPMS, KIF16B, SYTL4, F11R, MCTP1, NBPF14, AVP, DNAJB14, RIPK2, LAPTM4B, CCNY, TUBA4A, LTB, CAPN7, SFXN3, BTC, HLA-DQA1, SKI, KYAT3, CFLAR, PDGFC, ETNK1, PHLDB1, FXYD6, TC2N, SEZ6L2, SESN1, TM2D3, PRELID2, JAK3, CAMK1D, KLF5, CDH7, SPIN1, IL6ST, ARMCX1, DUSP6, ZP3, CFI, GLIPR1, LAMP2, HIF3A, ST13, SETBP1, CES4A, VAPA, PCBD1, HLA-DMA, PDE4DIP, BRI3, BMP6, NAAA, NECTIN2, NEK3, STX16, JAML, HEMGN, CSRNP1, CLEC3B, DST, AMY2B, KLF4, ASPH, WSB1, ANK3, FUT1, LRRC75A, ESCO1, MEST, IFI44, OPTN, HOXA2, ERG, EID3, B3GNT5, SMARCD3, ADHFE1, TMEM200A, CRHBP, PLPP1, SLC22A15, VIP, PTGS2, TNFRSF10D, IFNAR2, PROCR, FAM209A, H2BC18, GASK1B, TANK, SORL1

Column: EMS124319-supplement-Supplementary_Tables.xlsx-Supplementary_Table_4-Unnamed_4
Caption: minor sub-clone, representing ~5% of the total bulk population (Fig.2, Extended Data Fig.2c-d and **Supplementary Table 1**)
Genes (235): MVP, SEMA4A, DGKZ, MMRN2, PRAM1, CHRNA3, CARD19, IRF7, RNASE2, NPDC1, FOSL2, SCRIB, SLPI, TMEM126A, ADCY3, DAB1, NKG7, IGFBP2, MATK, GUCY2D, DSE, GGA1, CARD9, RPS21, PDIA6, CNN2, CRIP2, FGG, EMILIN2, HCST, ADAMTSL4, ELANE, LYZ, CTSG, NPM2, CPA3, GBP5, UPK3A, CITED4, NT5C2, ACY3, CLEC11A, TEX35, MYDGF, PRTN3, TRIM14, NAAA, BMP8A, RAB32, CNTN1, SPI1, PLEK, ZP3, TRAPPC5, CHMP2A, MNDA, ACOT7, LAG3, HAAO, C1QTNF4, GYPC, MRC2, SERPINB6, PNMA6A, ZBTB17, ACOT11, SLC75A1, MUC1, ST3GAL6, IL10RA, RNASE3, FBLN1, CASP1, SPMIP10, PLEKHG3, ZDHHC1, NRG4, LDB3, DENND3, TAOK3, AFAP1, ZNF467, UTF1, CYBA, EVA1B, DPF1, TNPO1, CIMAP1B, NLGN4X, MACROD1, ERLIN1, INPP5J, ELF2, METRNL, S100A10, PYGL, IMPA2, MGST1, RARRES2, GLIPR2, HGF, CEACAM4, GPR183, FAH, SLC7A8, ALDOA, ALAS1, PLEKHO1, SLC28A3, CEBPA, MAOB, GPR158, SSH3, HS6ST2, SERPINB8, KBTBD11, THRB, TYROBP, SRGN, KCNE5, SPNS3, MS4A6A, TOP1MT, AZU1, CD34, MPO, SYNGR1, GDF1, ROBO4, MMP23B, MITF, CD151, CSF1R, ACTA2, FAM20C, ATOX1, AHNAK, HOMER3, RPLP1, TRIB1, CALR, DLX6, FLT3, HSH2D, HSD11B1, TPPP3, ACP6, RETN, MAGI3, LRP3, ATP2A1, BARX1, NEURL1, EIF4EBP1, INSL3, SHD, RPS7, SDHAF1, NAALADL1, LY86, HOXC10, TUBB6, LAT2, HTR2C, ZFP91, CFD, IGFBP7, F13A1, ZNF205, TMEM176B, CLEC12A, MYOG, CST7, ICA1, P2RY2, CCL3, CSF3R, GAS7, RCN1, SLC5A10, OSCP1, IGSF6, PTPRE, CEBPD, SNORC, TTC7A, GPM6B, GOLGA7, MORN2, RPL29, TRH, UNC93B1, FAM174A, ARHGAP5, MYO1F, KRT18, NFIC, MGLL, ADAM15, ADISSP, LRMDA, ZYX, ASAH1, PIK3R1, IGLL1, AGTRAP, TNFSF13, HYOU1, MRPL41, MANEA, CTDP1, LILRB4, LAMB2, SMAD2, CDH26, LDLRAD2, TENT5A, ADAP1, MLIP, ZBTB43, SCAND1, PLD4, TSPO, MS4A3, SLCO3A1, DBI, DALRD3, ALCAM, TFF2, CFAP119, CACNB4, HEXB, DHCR7, NLRP3, TNFSF13B

Column: EMS124319-supplement-Supplementary_Tables.xlsx-Supplementary_Table_4-Unnamed_5
Caption: minor sub-clone, representing ~5% of the total bulk population (Fig.2, Extended Data Fig.2c-d and **Supplementary Table 1**)
Genes (236): CCDC74A, CD99, DEPDC1B, UMODL1, CENATAC, ITPR3, GRIN1, LIME1, BET1, NETO1, ASIC1, FOXM1, TBCD, CLDN5, NUSAP1, SH2D1A, DNASE1L3, SLFN13, LCK, SERPINE1, MCM4, CMTM2, POLE, KNSTRN, CHAF1A, CMTM1, VPREB1, TASP1, TRIM14, TROAP, CAMK4, MCM2, OSBPL5, RUBCNL, MELK, NSG1, GALNT6, CLIP3, DSCC1, TIMP2, GMNN, STMN1, LIMS2, PKMYT1, DNMT1, PLCG1, CDCA4, OAS2, MAL, LY6H, UBR7, UBE2T, JAM3, TSPAN7, BANF1, TACC3, STRA6, LGMN, MYO7B, AIP, PTPN2, CHI3L2, H1-1, NKD2, CD247, IFI44, SPAG5, PTK7, CD3D, ARPP21, TERT, CDC20, HES4, KIF2C, ALOX5AP, CDCA5, MXD3, PHGDH, SELL, GIMAP6, CENPW, CCNF, TCF7, PBK, TRIM65, UBE2E2, GIMAP7, IRF8, SPC25, CDT1, H3C8, ZWINT, AURKA, ACP5, BRIP1, XRCC2, UHRF1, EMC9, FANCG, FEN1, PPA1, HMHB1, GNPTAB, NOTCH3, LRRC26, CDKN3, TSHR, RARRES2, CD7, ADA2, CD2, HID1, TRIM47, ITGAL, RNF144A, SMTN, SCGB3A1, ASF1B, FKBP5, CYBC1, DTX1, SPNS3, DNAJC12, TARP, MRPL14, UBE2C, CARHSP1, DPP4, LEF1, CORO6, NDUFA12, CD28, GRAP, MFGE8, LRRC28, UQCC4, WDR24, WDR90, FXYD2, CCNB2, CD96, ICOS, KIF18B, IGLL1, KIF23, MRC2, E2F7, GIMAP5, NEIL3, CD5, GINS2, IFITM1, DGKA, RCBTB2, CENPH, RAD54L, RPAIN, HAUS8, CXCR3, TLX2, PVRIG, FYB1, GNPDA1, ZAP70, CNIH3, IL17RE, TAF8, MX1, MKI67, COX17, EPHB6, PDE9A, MCM6, H3C3, BARD1, C1QTNF1, JCHAIN, UGT3A2, CD3G, UCK2, GSDMD, SLC7A3, NCAPD2, RFC4, CD1B, CPNE7, PELO, AGER, LILRB4, PYGO2, ARHGEF18, SLA2, IL36A, SNORC, LPAR6, H3C14, NUF2, LPXN, DNTT, XPNPEP2, DPH3, CDC25B, TRAT1, ADA, LDLRAD4, PDCD2L, RRM1, NCAPD3, CKS1B, FANCI, ECE2, ARL4C, DLGAP5, PGGHG, SLC29A1, MLEC, ACTL6A, CD3E, MRPS6, UGP2, IL7R, UCHL3, KNTC1, MAP1A, CD1E, MAT2A, CARMIL2, OIP5, CHAF1B, CENPM, H2BC14, CD6, ORMDL3, BCL11B, PTCRA, LGALS3BP

Column: EMS124319-supplement-Supplementary_Tables.xlsx-Supplementary_Table_4-Unnamed_6
Caption: minor sub-clone, representing ~5% of the total bulk population (Fig.2, Extended Data Fig.2c-d and **Supplementary Table 1**)
Genes (234): PDGFRB, SIT1, LRRTM4, ACSL6, PRRG4, FXYD2, MMP28, DKK3, NKG7, GCK, ZCCHC7, LOXHD1, OR1J4, ZFAND6, GAS7, TBXT, ZAP70, ARPP21, MYL1, YIPF4, VPREB3, TUBA3C, NRXN2, CYGB, FBXW7, CMTM7, TMC2, AADACL4, PALM2AKAP2, SPNS3, C18orf54, CYTH4, IFNA4, TRIM34, OR1J2, CBX4, C17orf78, ALPK3, AMIGO1, NIBAN3, MME, DNAAF1, GNAS, ADAMTS4, AMBN, AHNAK, OTUD7A, SEMA3E, CD99, ARHGEF28, ARRDC2, RHOBTB3, AP3M1, NOG, GAB2, CFAP299, MS4A4A, ATM, GKN1, C3, IGLL1, BHLHA15, CSPG4, RAB6C, RAMP3, STRIP2, BCAS4, MCHR2, VIRMA, IL22, ETS2, CFAP251, TGM5, SSH2, CRMP1, LILRB3, EID2B, VPREB1, MPO, IQCE, MAGEB1, CYP4B1, TUB, XPNPEP3, DYNC2LI1, NPY, GSDMA, DEFB128, KLHL41, PRKG1, CFAP263, COL12A1, RBM46, GTF3C6, TEX44, OR11H4, LMAN1L, CAMKK1, WSCD2, SNCB, SPIC, FBXO8, EFCC1, DNASE1L1, TAS2R4, DERL3, MED15, TRPV5, TMEM244, SYNE1, CD79A, SEMA6B, BLK, PCDHGA4, MARS2, MAP3K9, PHYHD1, EXOC3L1, BNC1, SLC4A3, SIGLEC11, CAMK1D, ICOSLG, SLC4A11, LCN6, DCANP1, TAAR9, ZNF652, ENAM, ALOX15, UBTD1, PDCD1, SPON2, IL7R, MAPK7, RAC1, FCGR2C, PHAX, UMODL1, ZNF780B, RHBDL2, SDR9C7, CREB1, ARHGEF17, XPNPEP2, ARHGEF10L, GABRE, DDR1, LGMN, RPP14, OR1G1, METRNL, SFMBT2, NAALAD2, CD96, IQSEC2, RFX6, SF1, EXT2, WDR90, BLNK, MAS1L, PRM3, UHRF1, PPM1K, S100Z, GEMIN7, CNTFR, ARHGEF1, ORC6, UBE2L6, AGBL1, SLC4A10, KITLG, CCNE1, DUSP19, MEX3D, CARD18, SLC2A5, PHLDA3, CUX1, ZBTB46, MYF5, ARHGEF7, LTB, EBF1, REG3A, ATG13, KLF13, PF4, IRF8, ISG20, CCDC68, ADSS1, CD79B, NEIL1, ACY3, ATG4B, RBM38, FLT3, FAM20C, NOTCH3, IRX1, ACTG1, INSL6, EDNRB, SLC34A1, BAALC, JHY, JCHAIN, COL11A1, PCDH10, SDK2, STAP2, CORO6, ZNF580, MNMIP1, PCK1, MNX1, DAZL, C16orf46, TTC21B, XAGE2, DNTT, CALCA, CREB3, MN1, POU2F3, GNPTAB, LAT2, PRR15, GNA14, CACNB1, SLC2A4

Column: EMS124319-supplement-Supplementary_Tables.xlsx-Supplementary_Table_4-Unnamed_7
Caption: minor sub-clone, representing ~5% of the total bulk population (Fig.2, Extended Data Fig.2c-d and **Supplementary Table 1**)
Genes (241): EIF4EBP1, CDCA4, KIT, SLC39A3, CREG1, APOC1, NDUFB7, CRHBP, CLDN17, TSPY3, MACROD1, ARHGAP6, ACAD9, KCNQ5, GYPB, GPAT2, ADAM15, CDC20, TMEM160, ICAM4, BBLN, MATK, EIF2A, GART, ZNF34, DNM1, LAGE3, GBGT1, CNN2, ZBTB16, PEPD, MRPS34, SMTN, PIK3R1, SPAG7, GOLT1A, ITGA2B, PLIN2, HK1, HES6, MRPL12, VWCE, NIBAN2, DNAJC9, HSPB6, PPM1G, PDZD8, EVA1B, MFGE8, TALDO1, CPB1, NMNAT3, SLC22A17, FAM89A, GMPR, ACOT7, HNRNPA1, PARVB, HBD, HOXA6, H1-1, EEF2KMT, FES, CKB, KLF1, TPM1, PDLIM5, REC8, FREM1, ACAA2, ADD2, CLTA, CARD9, RPL29, CLCC1, SORD, HACD1, ATP5MC1, HBQ1, ACSM3, ACY1, ADAM32, RTN3, NAA38, MYO19, CACYBP, CD151, ETFB, BPIFB3, MRPL11, STEAP3, UBE2C, YIF1B, HDC, PIP5K1B, MGLL, CASP2, CYTL1, PKN3, SIL1, S100A4, CD40LG, GAS2L1, TFR2, CTNNBL1, GCSH, HYAL3, CSNK1D, SLC75A1, MUC1, PDZK1IP1, COMMD7, RPS21, SPTB, MMEL1, SERPINB6, TPSAB1, NDUFA12, ATP5MC2, GBP5, UBE2T, RPS7, SPTBN2, PNMA6A, LAG3, PTMS, FAM178B, UROD, ADSS1, FHL2, GPM6B, MRPL41, CD320, APBB1, OIP5, MATN1, MTX1, CENPM, ATOX1, LAPTM4B, EEF1B2, H3C2, ECHS1, ACP6, PHF19, GAMT, KCNH2, PKMYT1, SRI, PCDHA7, DUT, NET1, CCK, TMEM9, APOE, NBL1, NPR3, ALDH1A1, CDCA5, TIE1, PNMT, CENPV, MGST1, PCNP, TP53I3, UNG, TFRC, CHAF1B, CYFIP1, GRB10, FOXA3, KCNK5, DUS3L, C1QTNF4, AKAP19, AKT1, DALRD3, RPL13, CAVIN1, NLGN2, SLC29A1, GTPBP6, RPLP1, KHDRBS3, ATG16L1, TIMP1, CLEC9A, PREX2, CKS1B, CCNB1IP1, ATP2A1, ANKRD9, PKIG, TENT5A, SLX1A, ICA1, DTD1, CRYM, GATA1, CSAG1, PALM, PIEZO1, CDT1, IRAK3, DNPH1, MCTP1, MRC2, REXO2, PABPC4, VSTM1, SELENON, NTRK1, FOXO3, ECE2, STAM, PBX1, PHACTR4, DEPTOR, FBLN1, TXN, ATP6V0A1, MMP15, HSPG2, NME4, NT5M, GABRB2, TJP2, MGAT4B, MEIS1, EMID1, FPGS, SCRIB, AVP, MAN2A2, FITM2, RNF220, CPA3, VDAC3, DIPK1B, CNRIP1, ST7

Column: EMS124319-supplement-Supplementary_Tables.xlsx-Supplementary_Table_4-Unnamed_8
Caption: minor sub-clone, representing ~5% of the total bulk population (Fig.2, Extended Data Fig.2c-d and **Supplementary Table 1**)
Genes (43): UBR7, CASP8AP2, CENPU, WDR76, POLD3, PRIM1, UNG, ATAD2, MCM4, TYMS, PCNA, USP1, GMNN, E2F8, POLA1, SLBP, CHAF1B, RRM1, CLSPN, CDCA7, UHRF1, BRIP1, MCM6, NASP, DSCC1, EXO1, RAD51, MCM5, MCM2, MSH2, FEN1, RAD51AP1, BLM, GINS2, RFC2, HELLS, CDC6, CDC45, CCNE2, RPA2, TIPIN, DTL, RRM2

Column: EMS124319-supplement-Supplementary_Tables.xlsx-Supplementary_Table_4-Unnamed_9
Caption: minor sub-clone, representing ~5% of the total bulk population (Fig.2, Extended Data Fig.2c-d and **Supplementary Table 1**)
Genes (54): CTCF, CENPA, NEK2, CDC20, KIF2C, CDCA8, LBR, KIF20B, CDCA2, CKS2, CKS1B, ANLN, CDC25C, NDC80, AURKB, NCAPD2, RANGAP1, AURKA, HMGB2, TMPO, GAS2L3, CCNB2, KIF23, CKAP2, NUF2, CENPF, CBX5, PSRC1, TUBB4B, MKI67, CKAP5, TACC3, NUSAP1, KIF11, HJURP, CENPE, TOP2A, CKAP2L, GTSE1, TPX2, UBE2C, PIMREG, SMC4, BIRC5, DLGAP5, JPT1, CDK1, TTK, G2E3, ANP32E, CDCA3, BUB1, ECT2, HMMR

Column: EMS124319-supplement-Supplementary_Tables.xlsx-Supplementary_Table_4-Unnamed_10
Caption: minor sub-clone, representing ~5% of the total bulk population (Fig.2, Extended Data Fig.2c-d and **Supplementary Table 1**)
Genes (54): TRA2A, TCF4, RAB42, AZGP1, PTPRS, OPHN1, STMN2, BAZ2B, LYZ, CCND2, CORO1C, HNRNPH1, FBLIM1, C6orf62, HAPLN1, HNRNPL, TATDN3, NEK5, EVI2A, H3-3B, PTMA, CAMK2N1, CHD7, SOX11, LRTOMT, MBOAT1, CD24, PABPC1, SPHKAP, SOX4, TFDP2, CCL5, NFIB, SET, AFMID, BOC, SRGAP2C, ORC6, NELL2, ZNF793, POU5F1, EEF1A1, EIF4B, SOX2, ZBTB8A, EGFR, SPDYE5, RBM6, FBXO27, TIPE1, SPDYE1, QPCTL, TOX3, ASCL1

Column: EMS124319-supplement-Supplementary_Tables.xlsx-Supplementary_Table_6-Unnamed_1
Caption: minor sub-clone, representing ~5% of the total bulk population (Fig.2, Extended Data Fig.2c-d and **Supplementary Table 1**)
Genes (5): TFRC, PTPRC, CD38, CD19, CD34

Column: EMS124319-supplement-SourceData_ExtFig8.xlsx-ExtFig8b_heatmap-gene
Genes (190): PSTPIP2, ITGB1, PTTG1, CKS2, RPL13, MPIG6B, HSPB1, CEACAM6, CD34, CENPU, SAP30, GBP4, FAF2, UCK2, DLGAP5, TSC22D3, MPO, CRIP1, PTPRE, CXCR4, ISG20, CCN2, TUBB, FAM171A1, H4C3, EPHA4, MPP1, DNTT, MCM7, TCF12, DIPK1B, TRAF3IP2, CTHRC1, CKAP2, ZMAT3, AURKB, MME, CDKN3, YBX3, EGR1, SMAP2, TFPI, FTL, SMC2, LST1, LTB, TP53INP1, ALKAL2, CCNB2, ID2, ARHGAP24, LILRB2, P2RX5, DAAM1, CPM, CHST15, PON2, FEN1, ERG, TPD52, CAMK4, TMEM106C, EIF4A1, PRC1, TPM4, CENPF, CKS1B, TOP2A, PCLAF, UGP2, CLEC14A, PDE4B, CDK1, CKAP2L, NUSAP1, BTK, DPEP1, ZWINT, CYBB, EIF3F, RPS18, UBE2T, IL6ST, PTPN14, TMCO1, PIK3IP1, DGKD, IRS2, S100A16, CD72, SLC25A6, HSH2D, LIMS1, RPL15, H2AZ1, UGT3A2, SNAI1, EFNA1, PMAIP1, PCNA, STMN1, SLC2A5, ASF1B, HMGN2, TPX2, CENPM, MSH6, SDCBP, SELL, NOP53, EPS8, PSMA6, NRP1, BAALC, EMB, NRIP1, CREG2, TBCD, IRAK3, CPQ, RRM1, SPON1, STAM, PFKFB2, ADGRG1, MAD2L1, SEPTIN6, TYMS, TRH, TK1, MKI67, RPS2, KIF22, ALDH5A1, IFNGR1, STAG3, KNL1, IL2RG, RPL3, CDC20, GYPC, MAN1A1, BIRC5, KCNE3, KIF11, MTSS1, RPL10, TSC22D1, ID3, BTG1, ZFP36L2, TXNIP, AKAP12, PEG10, TM9SF3, SNX2, RRM2, FKBP5, ATAD2, PLAC8, TUBA1B, CREB5, KCNK12, EIF3E, APEX1, REL, IER2, TUBB4B, SPRY1, JUNB, HMGB2, FAM111B, RAG1, MORC1, KLF6, INPP4B, NR3C1, CD69, KLF8, UBE2C, APLP2, TCL1A, MS4A1, GLIPR1, HEMGN, NR5A2, CERKL, PLAA, DNAJC9, PECAM1

Column: EMS124319-supplement-SourceData_Fig5.xlsx-Fig5efg_nodes-Network; EMS124319-supplement-SourceData_Fig5.xlsx-Fig5efg_edges-Network
Genes (5): MME, EED, ITK, TFDP1, E2F1

Column: EMS124319-supplement-SourceData_Fig5.xlsx-Fig5efg_nodes-Label
Genes (111): CRP, MMP1, TP73, PTPRK, SPINT2, MS4A2, SP2, TTF2, NPR2, ITIH3, SORT1, CTSB, MNDA, NEIL1, HOXB2, PRDM4, CTSS, FCER1G, MCM3, KLRG1, NCR1, NPPC, E2F4, NGFR, MNAT1, FCGR3B, SULT2A1, NPR3, LIN9, EDNRB, SYK, UHRF1, FCN2, SP100, ADCYAP1R1, ERCC3, CTDP1, EED, EDN3, ADCYAP1, BGLAP, HOXC13, VIP, EDN2, ITIH2, DNMT3B, ARID3A, EZH2, TFDP1, NPPB, DDB2, EZH1, DNMT3L, ZNF155, RBL2, MME, SPHKAP, MCPH1, EDN1, ZBTB7A, XRCC1, ARID1B, RAMP1, MEP1B, FCER1A, DNMT3A, TG, FCGR3A, TFDP2, VIPR1, ELF1, AEBP2, MYBL2, RBL1, ITGAE, E2F6, SPHK1, KEL, NPPA, NDRG1, PNKP, KIR2DL4, LIN54, CST7, EDNRA, BLNK, E2F5, CYSLTR2, ITK, FGR, KLHDC2, E2F1, NR2E3, TRIM36, ADM, WHR1, E2F2, LAT2, COP1, APCS, IBTK, RFTN1, VIPR2, GAST, SP3, RBBP9, STAM2, SP4, NFATC2, LCP2, USP4
